Gene lists read by software from the paper's tables and supplementary files (Rummagene). Names were converted to human gene symbols, whatever the organism studied; row order is not kept.

Genes (5): BAG6, C6orf47, CLIC1, GPANK1, PRB3
Column: FSN3-8-3327.nxml--Genotype_No
Caption: and five research stations including Karaj, Birjand, Firooz‐Abad, Kashmar, and Arak during two years (**2**)  Names and code of sunflower varieties studied in the experimentG1G2G3G4G5G6

Paper: PMC7382153
